Paper: PMC3130648
Source: Rummagene, which extracts columns of genes from supplementary tables. Genes are given as human symbols even where the study used another organism, and not in the table's order.

Column: 1477-7827-9-73.nxml--Gene
Caption: The abundance of membrane proteins in ECC-**1**  Assigned Protein Identification Using LC-MS/MSANXA2PRPS1VDAC2MAP2K6FLOT1ENO1TRIP10HSPA5COL4A3BPNDUFS1HSPA9cDNA FLJ5299KRT8TXNDC5ACTBPSMC4KIAA0174EIF4A1ST13HNRNPF
Genes (18): TXNDC5, ANXA2, FLOT1, MAP2K6, HSPA9, ENO1, ST13, PRPS1, PSMC4, HNRNPF, TRIP10, NDUFS1, HSPA5, EIF4A1, VDAC2, CERT1, ACTB, KRT8
